Paper: PMC9531136
Source: Rummagene, which extracts columns of genes from supplementary tables. Genes are given as human symbols even where the study used another organism, and not in the table's order.

Column: Table1.xlsx-Table_S5-Supplementary_table_5_List_of_genes_that_show_early_vegetal_localization_in_both_Xenopus_laevis_and_Acipenser_ruthenus
Caption: Click here for additional data file
Genes (11): FAM168B, THRA, STARD3, GRIP2, ACSL1, CTDSPL, OTX1, KIF13B, ZFYVE26, DAZL, RHOBTB2

Column: Table1.xlsx-Table_S6-Supplementary_table_6_List_of_genes_that_show_late_vegetal_localization_predefined_in_small_in_both_Xenopus_laevis_and_Acipenser_ruthenus
Caption: Click here for additional data file
Genes (80): IQSEC1, ARID5B, PRKAG1, HPS6, STAM2, ARFIP1, LDLRAP1, PERP, PRRG1, PIM3, PLD1, ZRANB1, RTN3, FZD1, SLC39A10, CIDEC, IKZF4, COQ10B, MFGE8, PCNT, EMC8, SNX16, LDLR, BTBD10, SHCBP1, MMP15, MYCL, VASP, YPEL1, CLBA1, DENND5A, SEMA3A, MOB1A, RNF44, SENP1, STK17A, MAP4K4, DND1, SESN2, RBBP8, LAMP1, TBC1D14, ULK1, SETDB2, SLC22A5, AFTPH, SAP30, BICD2, ZYX, VCL, ATP2A3, YWHAB, LRCH2, B9D2, ROGDI, RALGPS2, ZFPM1, GAN, KCMF1, SLAIN1, SETD6, PDIA5, PAFAH1B1, MLLT10, RALGDS, RNFT1, RNF41, JAKMIP1, CENPN, LNPK, SMAD7, BIRC2, CLIC1, DICER1, MYCN, EEIG1, STARD7, ARL6IP6, SYPL1, CAMSAP1

Column: Table1.xlsx-Table_S7-Supplementary_table_7_List_of_genes_that_show_late_animal_localization_in_both_Xenopus_laevis_and_Acipenser_ruthenus
Caption: Click here for additional data file
Genes (36): TDRKH, ATP8B4, ORC5, RPRD2, ADSS2, ARPC2, SVIL, INO80, BFAR, EPHX3, SMG1, SYNJ2BP, TKT, SMURF1, POLQ, TRIM71, CHD7, GAA, RNF157, DCP1A, ZNHIT6, STAG1, EVC, FAM222B, AFF1, ABHD17A, PURB, MARCHF7, NBEAL1, FNIP2, TGS1, COG3, ARHGEF18, INO80D, GPR155, NUP210

Column: Table1.xlsx-Table_S8-Supplementary_table_8_List_of_genes_that_show_degradation_during_oocyte_maturation_in_both_Xenopus_laevis_and_Acipenser_ruthenus
Caption: Click here for additional data file
Genes (50): DRC7, RHPN2, ACER2, TDRD15, PLAG1, EYA2, MACC1, TSC22D3, GREM1, ADAMTSL5, FRMD4A, LONRF3, RICTOR, FCGBP, CCNE2, HERC2, NECTIN4, DNAH10, UTP15, ZNF800, ENDOD1, ANKRD37, INPP1, TOP2B, CHKA, DNAH5, PHKB, PMEL, PARP14, PROSER2, RNF213, ITGA4, ABTB1, PNP, BTBD7, AHR, DYNC1H1, ANXA2, SCARB1, PPP2R5B, OVCH1, ARMC5, LAMB1, ZBTB16, USP12, ARRDC2, P4HA2, HES6, TENM4, GOLM1

Column: Table1.xlsx-Table_S9-Supplementary_table_9_List_of_genes_that_show_de_novo_production_during_oocyte_maturation_in_both_Xenopus_laevis_and_Acipenser_ruthenus
Caption: Click here for additional data file
Genes (27): CYP19A1, ZCCHC17, SYBU, DST, HLF, TRIM25, VWA3A, OXCT1, SMAD9, COL18A1, HSPG2, PTPRZ1, SERPINH1, THNSL2, STX2, FHDC1, EPAS1, GPC1, LAMA1, DHCR7, SH2B3, GHR, C4BPA, NECTIN3, SLC6A8, SPARC, CCDC50
